Paper: PMC12753237
Gene lists read by software from the paper's tables and supplementary files (Rummagene). Names were converted to human gene symbols, whatever the organism studied; row order is not kept.

Column: mmc1.docx-1-Gene
Genes (6): CCL2 CCR7 CXCR2 GAPDH MMP9 MRC1
